Paper: PMC11106271 (part 2 of 4)
Source: Rummagene, which extracts columns of genes from supplementary tables. Genes are given as human symbols even where the study used another organism, and not in the table's order.

Column: 41467_2024_48427_MOESM6_ESM.xlsx-Table_PCNA-K164R_2023-Unnamed_2
Genes (1760): A2ML1, AAAS, AACS, AAR2, AARS1, AASS, ABCB10, ABCB7, ABCB8, ABCD1, ABCD3, ABCE1, ABCF2, ABHD12, ABHD16A, ABHD6, ABLIM1, ACAD9, ACADVL, ACLY, ACOT8, ACOT9, ACP2, ACSF3, ACSL1, ACSL3, ACSL4, ACTN1, ACTN4, ACTR1A, ACTR2, ACTR3, ADAM10, ADAM15, ADAM17, ADAM9, ADAR, ADISSP, ADPGK, ADSL, AFDN, AFG3L2, AGL, AGO2, AGPAT1, AGPAT3, AGPAT5, AGPS, AGTRAP, AHCTF1, AHCY, AHNAK, AHNAK2, ALCAM, ALDH18A1, ALDH3A2, ALDH7A1, ALDOA, ALG1, ALG11, ALG2, ALG5, ALG9, AMIGO2, AMOT, AMPD2, ANAPC1, ANAPC4, ANKLE2, ANKRD13A, ANO10, ANPEP, ANTXR1, ANTXR2, ANXA1, ANXA5, ANXA6, AP1B1, AP1M1, AP2A1, AP2A2, AP2B1, AP2M1, AP2S1, AP3D1, AP3M1, AP3S1, AP5S1, AP5Z1, API5, APLP2, APMAP, APOB, APOD, APP, APTX, AQR, ARF4, ARF5, ARF6, ARFGEF1, ARFGEF2, ARFGEF3, ARG1, ARHGAP1, ARHGAP18, ARHGAP29, ARID1B, ARID5B, ARL1, ARL6IP1, ARL6IP5, ARL8A, ARL8B, ARLN, ARMC10, ARMC6, ARMC9, ARMCX2, ARMH3, ARPC1B, ARPC2, ARPC3, ASCC2, ASCC3, ASL, ASPH, ATAD1, ATL2, ATL3, ATN1, ATP13A1, ATP1A1, ATP1B1, ATP1B3, ATP2A2, ATP2B1, ATP2B3, ATP2C1, ATP5F1A, ATP5F1B, ATP5MF-PTCD1, ATP5MK, ATP5PB, ATP5PO, ATP6AP1, ATP6AP2, ATP6V0A1, ATP6V0D1, ATP6V1C1, ATP6V1H, ATXN10, ATXN2, ATXN2L, AUP1, AUTS2, AXIN1, AXL, AZGP1, B3GAT3, B4GALT1, BABAM2, BAK1, BARD1, BAX, BAZ1B, BCAM, BCAP29, BCAP31, BCL2L1, BKGD, BLMH, BMP2K, BNIP1, BOK, BPNT2, BRCC3, BRD4, BRI3BP, BRPF1, BSG, BTAF1, BTN2A1, BYSL, BZW1, BZW2, C1GALT1, C1GALT1C1, C1orf35, C2CD2, C5orf15, C6orf47, CACNA2D1, CAD, CALML5, CALR, CAMK2D, CAMK2G, CAMLG, CAMSAP2, CAND1, CANX, CAP1, CAPN1, CAPN2, CAPNS1, CARM1, CARS1, CARS2, CASK, CASP14, CAT, CAV1, CAV2, CBL, CBLL1, CBX4, CCAR2, CCDC47, CCNC, CCNK, CCNL1, CCNT1, CCNT2, CCT2, CCT3, CCT4, CCT5, CCT6A, CCT7, CCT8, CD276, CD44, CD46, CD47, CD58, CD63, CD81, CD9, CD99, CDAN1, CDC20, CDC42, CDC50A, CDH2, CDH6, CDK12, CDK2, CDK9, CDKAL1, CDS2, CDSN, CEBPZ, CEMIP, CEMIP2, CENPI, CEP170, CEPT1, CERS2, CFL1, CHD1, CHD2, CHD4, CHD8, CHERP, CHID1, CHST11, CHST3, CIP2A, CISD2, CITED2, CKAP4, CKAP5, CLASP1, CLASP2, CLCC1, CLEC16A, CLGN, CLIC1, CLK3, CLK4, CLMP, CLN5, CLPTM1, CLPTM1L, CLTC, CLUH, CMTM6, CMTR2, CNDP2, CNEP1R1, CNOT1, CNOT11, CNOT9, CNP, CNST, CNTNAP1, COG7, COG8, COMT, COPA, COPB1, COPB2, COPG1, COPS3, COPZ1, CORO1C, COX15, COX18, COX4I1, CPA4, CPD, CPEB4, CPNE3, CPSF3, CPSF7, CPT1A, CRAT, CREB5, CRELD1, CRIM1, CROT, CS, CSE1L, CSNK1G3, CSNK2A2, CSNK2B, CSPG4, CSTA, CTDNEP1, CTNNA1, CTNNB1, CTSB, CTSD, CUL2, CUL4B, CUX1, CWC22, CXADR, CYB5A, CYB5B, CYB5R3, CYBC1, CYBRD1, CYC1, CYCS, CYFIP1, CYFIP2, CYP20A1, CYP2U1, CYP51A1, CYRIB, DAD1, DAG1, DARS1, DCAF1, DCBLD2, DCD, DCPH1, DCPS, DCTN1, DDB1, DDOST, DDR2, DDRGK1, DDX21, DDX39B, DDX42, DDX5, DDX6, DDX60, DDX60L, DEGS1, DENND4C, DERL1, DERL2, DGKE, DHCR24, DHCR7, DHRS7, DHRSX, DHX15, DHX29, DHX30, DHX9, DIAPH3, DIPK1A, DKC1, DLG5, DLX6, DNAAF5, DNAJB12, DNAJB14, DNAJC1, DNAJC10, DNAJC13, DNAJC16, DNAJC25, DNAJC30, DNAJC5, DNER, DNM1L, DNMT1, DOCK1, DOCK10, DOCK5, DOCK7, DOP1B, DPM1, DPP3, DPP9, DPY19L1, DPYSL2, DROSHA, DSC1, DSC3, DSG1, DSG2, DSP, DST, DUSP11, DYNC1H1, DYNC1I2, DYRK1A, DYSF, ECE1, EDIL3, EEF1G, EEF2, EFTUD2, EGFR, EHD1, EHD2, EIF2B2, EIF3A, EIF3B, EIF3E, EIF3K, EIF3L, EIF3M, EIF4A1, EIF4G1, EIF4G2, EIF5B, ELAC2, ELMO2, ELMOD2, ELOVL1, ELOVL5, EMB, EMC1, EMC3, EMC4, EMC8, EMD, ENDOD1, ENO1, EPG5, EPHA2, EPHB2, EPHX1, EPHX4, EPM2AIP1, EPRS1, ERAP1, ERC2, ERGIC1, ERGIC2, ERGIC3, ERLIN1, ERLIN2, ERMP1, ERO1A, ERP44, ESYT1, ESYT2, ETNK1, EVA1A, EVI5, EXOC2, EXOC3, EXOC4, EXOC6, EXOC6B, EXOC8, EXOSC7, EZR, F11R, F3, FABP5, FADS1, FADS2, FAF2, FAM120A, FAM120B, FAM120C, FAM162A, FAM193A, FAM20B, FAM20C, FAM234A, FAM3C, FAM76B, FAM8A1, FANCA, FANCD2, FANCI, FAP, FAR1, FAR2, FARP1, FARS2, FAS, FASN, FASTKD2, FASTKD4, FASTKD5, FBL, FBRS, FDFT1, FDPS, FGFRL1, FHIP2A, FHOD1, FLNA, FLNB, FLNC, FLOT1, FLOT2, FMNL3, FN1, FNDC3A, FNDC3B, FOCAD, FOXC2, FOXF2, FOXJ3, FRMD4A, FRYL, FSCN1, FTSJ3, FUCA2, FUT8, G6PD, GABARAPL2, GALNT1, GALNT2, GALNT7, GANAB, GAPDH, GAPVD1, GATA6, GBA1, GBE1, GBF1, GCN1, GDE1, GDI2, GEMIN4, GEMIN5, GEMIN8, GET4, GFPT1, GGCX, GHITM, GJA1, GLE1, GLG1, GLI3, GLIPR1, GLMN, GLS, GLT8D1, GLT8D2, GLTP, GNA11, GNAI2, GNAI3, GNAQ, GNAS, GNPAT, GOLGA5, GOLGA7, GOLGB1, GOLIM4, GOLM1, GOLM2, GOLT1B, GOSR1, GOSR2, GOT1, GOT2, GPAA1, GPAM, GPAT4, GPATCH8, GPC6, GPI, GPX8, GRAMD1A, GRAMD2B, GRN, GSTP1, GTF2A1, GTF2H4, GTF3C3, GTPBP4, GYS1, H1-2, H1-4, H1-5, H3-7, H4C1, H6PD, HACD2, HACD3, HACL2, HADHA, HAGH, HAT1, HCCS, HCFC1, HDAC6, HDLBP, HEATR1, HEATR3, HEATR5A, HEATR6, HELZ, HERC4, HERPUD1, HFE, HINT1, HIP1R, HK1, HK2, HLA-B, HLA-C, HM13, HMGB1, HMGN2, HMOX1, HMOX2, HNRNPA2B1, HNRNPA3, HNRNPC, HNRNPK, HNRNPL, HNRNPM, HNRNPU, HRCT1, HS2ST1, HSD17B11, HSD17B12, HSD17B4, HSDL1, HSP90AA1, HSP90AB1, HSP90B1, HSPA5, HSPA8, HSPA9, HSPB1, HSPD1, HSPH1, HUWE1, HYCC1, IARS1, IARS2, ICMT, IDE, IDH1, IDH2, IER3IP1, IFIT5, IFITM3, IGF2BP2, IGF2R, ILF2, ILF3, IMMT, INF2, INPP5A, INPP5K, INTS1, INTS2, INTS3, INTS5, INTS8, IPO11, IPO13, IPO4, IPO5, IPO7, IPO8, IPO9, IQGAP1, IQGAP3, IQSEC1, IQSEC2, IRS1, ISG15, ITFG1, ITGA1, ITGA11, ITGA2, ITGA3, ITGA4, ITGA5, ITGA6, ITGA7, ITGAV, ITGB1, ITGB5, ITGB8, ITM2B, ITPR1, ITPR3, ITPRIP, IVD, JAGN1, JAM3, JARID2, JMJD1C, JUP, KARS1, KCNMA1, KDSR, KIAA2013, KIF20B, KIFAP3, KIRREL1, KLHL22, KNTC1, KPNA1, KPNA2, KPNA3, KPNA4, KPNB1, KPRP, KRT18, KTN1, LAMB2, LAMP1, LAMP2, LAMTOR1, LANCL1, LARP1, LARS1, LBR, LCLAT1, LDHA, LDHB, LDLR, LEMD2, LEMD3, LETM1, LETMD1, LGALS1, LGALS7, LIPA, LMAN1, LMAN2, LMAN2L, LMF2, LMNA, LMNB1, LMNB2, LMO7, LNPEP, LONP1, LOX, LOXL1, LOXL2, LPCAT1, LPCAT2, LPCAT4, LPGAT1, LPL, LPXN, LRBA, LRCH1, LRCH4, LRP1, LRP10, LRP8, LRPAP1, LRPPRC, LRRC41, LRRC59, LSS, LTA4H, LTAP1, LTF, LTN1, LYZ, M6PR, MACF1, MACO1, MACROH2A1, MAD2L1, MAF, MAGED2, MAGT1, MAN1A1, MAN1A2, MAN1B1, MAN2A1, MANBAL, MAP1B, MAP4, MAP4K4, MAP9, MAPK1, MARCHF5, MATR3, MAU2, MAVS, MBOAT7, MCAT, MCM2, MCU, MCUB, MDH1, MDH2, MEAK7, MECP2, MED16, MED23, MED24, MEPCE, MET, METAP1D, MFF, MFN1, MFN2, MGAT1, MGAT2, MGAT4B, MGLL, MGST1, MGST2, MGST3, MIA2, MIA3, MICAL2, MIS12, MKI67, MLEC, MME, MMP14, MMS19, MMS22L, MNT, MOB2, MOGS, MON2, MORF4L1, MORF4L2, MOV10, MPDU1, MPZL1, MRC2, MRPS27, MRS2, MSN, MT-ATP6, MT-CO2, MTCH1, MTCH2, MTCL1, MTDH, MTMR1, MTMR14, MTMR2, MTMR6, MTPAP, MTREX, MTX1, MVP, MXRA8, MYADM, MYBBP1A, MYDGF, MYH10, MYH14, MYH9, MYL6, MYO18A, MYO1C, MYOF, NAA15, NAA25, NAA35, NAA40, NAP1L1, NARS1, NAT10, NAT14, NBAS, NCAPD2, NCAPD3, NCAPG, NCAPG2, NCBP1, NCDN, NCEH1, NCKAP1, NCKIPSD, NCLN, NCOR2, NCSTN, NDC1, NDC80, NDFIP2, NDUFA9, NDUFB11, NDUFB3, NDUFB5, NDUFB8, NDUFC2, NDUFS2, NDUFS3, NELFB, NEMP1, NF1, NFIX, NFXL1, NIBAN2, NID2, NIPA1, NLK, NMNAT3, NNT, NOC2L, NOC3L, NOC4L, NOL11, NOL6, NOM1, NONO, NOP14, NOP56, NOP58, NOP9, NOTCH2, NPC1, NPEPPS, NPM1, NQO1, NR3C1, NR4A3, NRDC, NRM, NRP1, NSDHL, NSF, NT5C2, NT5DC3, NT5E, NUDT19, NUFIP2, NUMA1, NUP107, NUP155, NUP160, NUP188, NUP205, NUP210, NUP43, NUP85, NUP93, OAT, OBSCN, OCRL, ODR4, OGA, OGDH, OMA1, ORC2, ORC3, ORC5, ORMDL1, ORMDL3, OSBPL8, OXA1L, P4HA1, P4HB, P4HTM, PABPC4, PAFAH1B1, PAFAH1B3, PAICS, PAIP1, PAM, PARL, PARP1, PARP4, PARVA, PBXIP1, PCBP1, PCBP2, PCDHGC3, PCID2, PCM1, PCNA, PCYOX1, PCYOX1L, PDCD6IP, PDGFRB, PDIA3, PDIA4, PDIA6, PDLIM5, PDS5A, PDS5B, PDZD8, PELP1, PES1, PEX11B, PEX12, PEX13, PEX2, PEX26, PEX3, PFKL, PFKP, PFN1, PGAP4, PGD, PGK1, PGM1, PGM3, PGRMC1, PGRMC2, PHB1, PHB2, PHF6, PHGDH, PHKA1, PHKB, PHLDA1, PI4K2A, PI4KA, PICALM, PIGG, PIGK, PIGS, PIK3C3, PIK3R4, PIP, PITHD1, PITRM1, PKD2, PKM, PKN1, PKP2, PLAA, PLBD2, PLD1, PLD3, PLEC, PLGRKT, PLK2, PLOD1, PLOD2, PLOD3, PLRG1, PLS3, PLXNA4, PLXNB2, PNP, PNPLA6, PODXL, POLR2B, POMGNT1, PON2, POR, PPIA, PPIB, PPP1CA, PPP1CC, PPP1R10, PPP2R1A, PPP2R5A, PPP2R5C, PPP2R5D, PPP2R5E, PPP3CA, PPP3CB, PPP4R3A, PPP4R3B, PPP5C, PPP6R1, PPP6R2, PPP6R3, PRAF2, PRCP, PRDX1, PRDX2, PRDX3, PREB, PRKCSH, PRKDC, PRMT1, PRMT5, PROCR, PRORP, PRP4K, PRPF19, PRPF38A, PRPF38B, PRPF40A, PRPF8, PRR14L, PRXL2A, PSAP, PSAT1, PSMA3, PSMB1, PSMB5, PSMD1, PSMD11, PSMD13, PSMD2, PSMD3, PSMD6, PSMD7, PSMD8, PSME1, PSME2, PSME4, PTBP1, PTCD2, PTDSS1, PTDSS2, PTGES2, PTGIS, PTK2, PTK7, PTPN1, PTPN14, PTPN23, PTPRE, PTPRF, PTPRK, PTRH2, PTTG1IP, PVR, PWP2, PXMP2, PXMP4, PYGB, QSOX1, QSOX2, RAB10, RAB11FIP5, RAB12, RAB13, RAB14, RAB18, RAB1A, RAB1B, RAB21, RAB24, RAB27A, RAB27B, RAB2A, RAB31, RAB32, RAB34, RAB35, RAB3B, RAB3GAP1, RAB3GAP2, RAB5A, RAB5B, RAB5C, RAB5IF, RAB7A, RAB8A, RAB8B, RAB9A, RABAC1, RABGAP1, RABGAP1L, RABGGTB, RAC1, RACK1, RALGAPA1, RALGAPB, RAN, RANBP2, RANBP6, RARS1, RASA1, RB1, RBL1, RBM15B, RBM27, RBM33, RBM7, RDH10, RDH11, RDH14, REEP3, REEP4, REEP5, RELCH, RELL1, RER1, RERE, RETREG3, RETSAT, RFT1, RFX1, RHBDD3, RHEB, RHOA, RHOBTB3, RHOC, RHOG, RHOT2, RICTOR, RIF1, RINT1, RMND1, RMP64, RNF111, RNF123, RNF149, RNF170, RNF185, RNF213, RNF5, RNPEP, ROBO1, RPAP1, RPL10, RPL10A, RPL11, RPL12, RPL13, RPL14, RPL15, RPL18, RPL18A, RPL19, RPL21, RPL23A, RPL24, RPL27, RPL27A, RPL28, RPL29, RPL3, RPL32, RPL35, RPL36, RPL37, RPL4, RPL5, RPL6, RPL7, RPL7A, RPL8, RPL9, RPN1, RPN2, RPS10, RPS11, RPS13, RPS15A, RPS16, RPS18, RPS19, RPS2, RPS20, RPS23, RPS24, RPS3, RPS3A, RPS4X, RPS6, RPS7, RPS8, RPS9, RPSA, RPTOR, RRAS, RRAS2, RRBP1, RRN3, RRP1, RRP12, RRP1B, RSBN1, RSL1D1, RTN3, RTN4, RUSF1, RYR1, S100A10, S100A11, S100A6, S100A7, S100A8, S100A9, SACM1L, SAFB2, SAR1A, SART3, SBF1, SBSN, SCAMP1, SCAMP2, SCAMP3, SCARB1, SCARB2, SCCPDH, SCD, SCD5, SCFD2, SDAD1, SDC1, SDC4, SDF2, SDF2L1, SDHC, SEC11A, SEC16A, SEC22A, SEC22B, SEC23A, SEC31A, SEC61B, SEC61G, SEC62, SEC63, SEL1L, SEMA7A, SEMG1, SENP1, SERPINB12, SERPINB3, SERPINE1, SERPINH1, SF1, SF3A2, SF3A3, SF3B1, SF3B3, SF3B4, SFN, SFPQ, SFXN1, SFXN3, SGPL1, SGPP1, SH3BP4, SHMT2, SHROOM3, SIGMAR1, SIN3A, SIN3B, SIRPA, SKIC3, SLC14A1, SLC16A1, SLC16A3, SLC1A5, SLC25A1, SLC25A10, SLC25A11, SLC25A12, SLC25A16, SLC25A17, SLC25A3, SLC25A4, SLC25A46, SLC25A5, SLC25A6, SLC27A1, SLC27A4, SLC2A1, SLC30A1, SLC30A5, SLC30A7, SLC30A9, SLC33A1, SLC35B2, SLC35E1, SLC38A10, SLC38A2, SLC39A10, SLC39A6, SLC39A7, SLC3A2, SLC44A2, SLC4A2, SLC4A7, SLC7A5, SLMAP, SMAD4, SMARCA5, SMARCC1, SMARCC2, SMIM13, SMPD4, SMS, SMU1, SND1, SNRNP200, SNTB2, SOAT1, SOD2, SORT1, SOS1, SOWAHC, SPCS1, SPCS2, SPCS3, SPRYD7, SPTA1, SPTAN1, SPTBN1, SPTLC1, SQLE, SQSTM1, SREBF2, SRP68, SRPRA, SRPRB, SRRM2, SRSF3, SSR1, SSR3, SSR4, ST7, STAG2, STAMBPL1, STAT1, STAT2, STAT3, STBD1, STEAP1, STEAP3, STIM1, STIM2, STING1, STOM, STRIP1, STRIP2, STT3A, STT3B, STX10, STX12, STX18, STX1B, STX2, STX3, STX4, STX5, STX6, STX7, STX8, STXBP1, SUMO1, SUMO2, SUMO3, SUN1, SUN2, SUPT16H, SUPV3L1, SURF4, SUSD5, SV2A, SYMPK, SYNCRIP, SYNGAP1, SYT1, TAF2, TAGLN2, TALDO1, TANGO6, TAOK3, TAP1, TAP2, TAPBP, TARS1, TBC1D1, TBC1D10A, TBC1D10B, TBC1D12, TBC1D13, TBC1D15, TBC1D17, TBC1D19, TBC1D2, TBC1D20, TBC1D22A, TBC1D23, TBC1D24, TBC1D2B, TBC1D31, TBC1D4, TBC1D5, TBC1D8B, TBC1D9, TBC1D9B, TBCD, TBL2, TBL3, TCF25, TCP1, TEAD1, TEAD3, TECR, TEX10, TEX2, TEX264, TFB2M, TFIP11, TFRC, TGFBR2, TGM1, TGM2, TGM3, TGOLN2, THADA, THAP12, THEM6, THOC2, THY1, TIMELESS, TIMM21, TIMM44, TKT, TLCD3A, TLN1, TM7SF3, TM9SF2, TM9SF3, TM9SF4, TMBIM6, TMCC3, TMCO1, TMED1, TMED10, TMED2, TMED4, TMED9, TMEM106B, TMEM109, TMEM123, TMEM127, TMEM131, TMEM135, TMEM165, TMEM201, TMEM205, TMEM209, TMEM214, TMEM237, TMEM245, TMEM256, TMEM33, TMEM43, TMEM59, TMEM65, TMEM70, TMEM97, TMPO, TMT1A, TMT1B, TMTC3, TMUB1, TMUB2, TMX1, TMX2, TMX3, TMX4, TNFRSF10B, TNFRSF1A, TNFSF10, TNKS, TNPO1, TNPO3, TNS3, TOP1, TOP2A, TOR1AIP2, TOR4A, TP53BP1, TPBG, TPI1, TPM3, TRAM1, TRAM2, TRAP1, TRHDE, TRIM25, TRIM28, TRIM59, TRIO, TRIP12, TRIQK, TRMT61A, TRRAP, TSC1, TSC2, TSC22D1, TSN, TSPAN14, TSPO, TTC27, TTC39B, TTI1, TTI2, TTYH3, TUBB, TUBB3, TUBB4B, TUBGCP2, TUBGCP3, TUBGCP5, TUFM, TUSC3, TWF1, TXN, TXNDC12, TXNDC5, U2SURP, UBA1, UBA7, UBAC2, UBAP2L, UBE2J1, UBE3B, UBE3C, UBE4A, UBE4B, UBR1, UBR2, UBR3, UBR4, UBXN4, UCHL1, UGCG, UGGT1, UGT8, UIMC1, UNC50, UQCC1, URB2, USE1, USO1, USP22, USP30, USP34, USP39, USP6NL, USP9X, UTP20, UTP4, UTRN, VAC14, VAMP2, VAMP3, VAMP4, VAMP5, VAMP7, VAPA, VAPB, VARS1, VAT1, VCL, VCP, VDAC1, VDAC2, VDAC3, VEZT, VGLL3, VIM, VIRMA, VMA12, VMP1, VPS11, VPS26A, VPS29, VPS35, VPS35L, VPS50, VPS52, VRK2, VTI1A, VTI1B, WAC, WASHC4, WASHC5, WDFY1, WDR1, WDR18, WDR3, WDR33, WDR36, WDR83OS, WFS1, XAB2, XPC, XPNPEP1, XPO1, XPO4, XPO5, XPO7, XPOT, XRCC5, XRCC6, XRN1, XRN2, YARS2, YBX1, YIF1A, YIF1B, YIPF3, YIPF4, YIPF5, YKT6, YME1L1, YTHDC1, YWHAB, YWHAE, YWHAH, YWHAQ, YWHAZ, YY1, YY2, ZDHHC13, ZFC3H1, ZFP37, ZFPL1, ZFX, ZFYVE27, ZIC2, ZMPSTE24, ZMYM1, ZNF143, ZNF146, ZNF281, ZNF316, ZNF384, ZNF451, ZNF609, ZNF616, ZNF655, ZNF800, ZNF845, ZNF865, ZSWIM8, ZW10
